Paper: PMC6790170
Gene lists read by software from the paper's tables and supplementary files (Rummagene). Names were converted to human gene symbols, whatever the organism studied; row order is not kept.

Column: v1.xml-Table_1-Group
Genes (9): SOX10 SOX11 SOX12 SOX17 SOX18 SOX2 SOX3 SOX6 SOX9
